Paper: PMC13566287
Source: Rummagene, which extracts columns of genes from supplementary tables. Genes are given as human symbols even where the study used another organism, and not in the table's order.

Column: v1.xml-Table_2-Gene
Genes (15): BRCA2, PMS2, MLH1, BRIP1, PALB2, PTEN, CDH1, CHEK2, MSH2, NF1, RAD51C, TP53, RAD51D, BARD1, MSH6
